Source: Rummagene, which extracts columns of genes from supplementary tables. Genes are given as human symbols even where the study used another organism, and not in the table's order.

Genes (6): INSR, PDX1, KCNJ11, GCK, ABCC8, HNF1B
Column: 592_2022_Article_1972.nxml--Gene
Caption: six cases belonging to Group 1 with a VUS variant (cases 33–36, 40) (Table **2**)  Variants that have NOT been considered causative with available clinical data and cases bearing variants/genetic defects that might cause glucose derangement later on: MODY (case 38, 39), Type A severe insulin resistance (case 40)GCKABCC8PDX1KCNJ11HNF1BINSR

Genes (8): ABCC8, KCNJ11, GCK, SLC2A2, PDX1, INSR, HNF1A, HNF1B
Column: 592_2022_1972_MOESM2_ESM.docx-0-Supplemental_Table_1_Therapy_before_and_after_genetic_testing_1
Caption: Supplementary file2 (DOCX 22 KB)

Paper: PMC9813184
